Paper: PMC7200799 (part 2 of 2)
Source: Rummagene, which extracts columns of genes from supplementary tables. Genes are given as human symbols even where the study used another organism, and not in the table's order.

Column: 41467_2020_15997_MOESM11_ESM.xlsx-Sheet1-Name
Caption: with a mechanical homogenizer. Cultured cells were lysed in 2× SDS and boiled at 10**5**  Supplementary Data 5
Genes (29): ACKR1, NRF1, NANOG, SOX2, EP300, RELA, MKI67, POSTN, SORBS2, PCOLCE, LUM, PEBP4, POU5F1, ACTC1, PECAM1, SMN1, HOXA9, IL13RA2, CLDN5, MYC, KAT7, DES, COL1A1, GAPDH, FOXA2, TAGLN, PTGS1, FOXO3, DMD

Column: 41467_2020_15997_MOESM13_ESM.xlsx-Fig_1e-Unnamed_1
Genes (10): NOS3, ICAM1, MMP1, MMP9, SELE, MRC1, MMP13, MMP3, MMP12, NLRP3

Column: 41467_2020_15997_MOESM13_ESM.xlsx-Extended_Fig_10b-Unnamed_1
Genes (8): NRF1, KAT7, RELA, MYC, FOXA2, EP300, HOXA9, ZBTB16

Column: 41467_2020_15997_MOESM13_ESM.xlsx-Extended_Fig_14c-Unnamed_1
Genes (6): GLUL, MTUS1, DDIT4, LAMB2, TSC22D3, GSN

Column: 41467_2020_15997_MOESM10_ESM.xlsx-hESC_DEGs-Unnamed_6
Caption: heVECs were genomically stable, as indicated by genome-wide copy number variation (CNV) analyses (Fig. **4**)  Supplementary Data 4
Genes (104): SPP1, ALPG, ERVH48-1, HAPLN1, ANKRD1, FLRT2, EMC10, IPO7, CST1, MXRA5, PCDHA12, PHLDA3, NLRP2, ZMAT3, CHP2, COL7A1, PRKX, NEK9, SHANK1, ZNF506, PSMD5, DLX1, C3, ARRB1, ADGRE2, CLNS1A, SLC39A4, PABPC4L, ZNF85, TRIM22, BBC3, ZNF626, DCN, DNAJC15, TTC28, COL18A1, IRAK1, JPH4, ZNF619, C19orf81, FOSL1, ZNF568, TTYH1, MYO1C, ANKRD35, CLEC11A, PITPNB, SLC9D1, CDKN2B, PCDHGB4, BTF3, GREM1, ASNS, ZNF493, FN1, HHLA1, IGFBP5, LUM, ANXA1, TBX2, RADX, KCNC3, NID2, OTX1, DLK1, RIPOR2, CBR1, PCDHB16, GLYATL1, SYT3, LRRC34, INPP5D, ALPK3, LRRC4B, COL2A1, BBS9, CCDC152, EPHA7, LFNG, ZNF585B, TLE2, SERPINB9, SYT11, PNPO, MDM2, JOSD2, RPS27L, EDNRB, ZBTB40, GOPC, MYH14, DCUN1D2, S100A6, CSRP1, PWWP3B, ACTC1, MAGEH1, PCDH17, CDKN1A, PCDHGA10, DDB2, MCM2, ZNF829, ZNF300

Column: 41467_2020_15997_MOESM8_ESM.xlsx-ce_regulonTargetsInfo_tf20-Unnamed_1
Caption: significantly enriched in the cis-regulatory elements of co-expressed gene sets (Fig. 3d, Supplementary Data **2**)  Supplementary Data 2
Genes (172): KLF5, FKBP5, SEMA3D, TGIF1, RORA, C1QTNF1, ALDH1A1, SKOR1, NOTCH3, CDA, TCF3, BIRC3, VIPR1, CCL11, SEMA3C, MAMDC2, EFEMP1, PDE4B, F13A1, DUSP6, EPDR1, AUTS2, ZBTB16, LTBP1, SNCAIP, HCLS1, ATL2, THBS4, ODAM, MMP2, MYC, NFKBIA, TXNIP, CAV1, EREG, CPM, CXCL10, COL3A1, JUNB, TIMD4, SORBS1, NPY1R, SLC38A5, S100A9, CRYAB, TIPARP, PCDH17, HAPLN1, TNC, MMP19, CLU, TOX3, PRELP, C1QB, CMKLR1, SPP1, SDK1, CGNL1, DDIT4, PDLIM3, S100A8, LRRC17, NPC2, XG, BBC3, HTR2B, FGFR3, ANGPT2, OGN, MTUS1, GSN, OLR1, TIPE3, TSC22D3, C1QC, CXCL12, LAMB2, CDKL2, PIK3R1, LGMN, TNFAIP6, BEX2, WIF1, CD14, TGFBR3, FOLR2, ABI3BP, MANF, LSP1, ACAN, FOXO3, MYOZ2, CCL8, IGFBP5, FBLN2, POSTN, FYN, RASSF2, RTN4, SULF1, SYNE1, AXL, SCARA5, RBPJ, FAM180A, SLC2A4, COLEC10, COL5A2, RGS1, RBM47, CHODL, SGK1, CSF1R, CCN5, MERTK, GLUL, UNC45B, LRP1, DAB2, LPL, NDST3, IL1B, KLF6, ACTC1, CSTA, EMP1, MPPED2, PLXDC1, C1QA, CCDC80, CXCL3, TEF, BGN, TIMP3, CD44, SLC14A1, LYVE1, APOE, MFAP5, TNFRSF21, EGR1, ABCA9, CRISPLD2, SIPA1L2, PCDH10, LGR4, AKAP13, FGL2, PMP22, UBD, PTGDS, ABCA1, RAMP1, CLEC3B, HSPH1, MS4A7, BCL2A1, C1QTNF7, PKIB, CHL1, PEBP4, CCDC88A, FGFR1, LIMCH1, SERPINB2, PRG4, ZNF703, ERBB3, ECHDC2, IGSF10, NFIX, CYTIP

Column: 41467_2020_15997_MOESM8_ESM.xlsx-MasterRegulators_FOXO3-Unnamed_1
Caption: significantly enriched in the cis-regulatory elements of co-expressed gene sets (Fig. 3d, Supplementary Data **2**)  Supplementary Data 2
Genes (69): OGN, PPP1CB, PRRX1, LTBP1, SFRP4, CTSD, LAMC1, ITGB5, GADD45A, CRYAB, PI16, CKS2, GLUL, RETREG2, CTSK, FGFR1, VMA22, PER1, COL6A2, CPXM2, PAM, EGFL7, MKKS, CCDC80, CXCL12, PECAM1, CYP21A2, OSMR, DST, VAPA, KIDINS220, ZBTB16, ACTA2, ACSL4, COL1A1, LAMB2, FBN1, HLA-DPA1, CRISPLD2, MYOC, PLK2, RBPJ, IGFBP5, CD74, PER3, DPT, MFAP4, SOD2, MYL12A, MFAP5, SERPINF1, ABCA8, COL14A1, PRPSAP1, RGCC, CHRDL1, S100A4, PMP22, RTN4, HSPH1, SLC39A14, ECRG4, ADAM9, LGMN, ABI3BP, TAX1BP3, RERE, FAXDC2, OAT
